Paper: PMC6433682
Source: Rummagene, which extracts columns of genes from supplementary tables. Genes are given as human symbols even where the study used another organism, and not in the table's order.

Column: JCMM-23-3010.nxml--Variables
Caption: gene, multiplied by the corresponding regression coefficients, consisting of 35 genes in total (Table **1**)  Selection of genes and regression coefficients for risk scoreADRA2BADGRB2BHMT2CCBL2FAM69AFDXACB1FTSJ1IGFBP7LIMK2LOC644172PITRM1PRMT6RNF5P1RPL23AP7SCARF2SOCS2TMEM47TRIM13TSC22D3TSPAN13TSPAN9WFDC1B3GLCTBRAPBUB1SAPCD2CDC20CHAF1BHIST2H2BFKHNYNKIAA1191LANCL2RIBC2TTKZWINT
Genes (32): BUB1, TSPAN13, PITRM1, ZWINT, CDC20, B3GLCT, WFDC1, FTSJ1, TMEM47, LIMK2, BHMT2, KYAT3, TTK, SAPCD2, LANCL2, CHAF1B, RIBC2, ADGRB2, DIPK1A, KIAA1191, SCARF2, H2BC18, FDXACB1, PRMT6, BRAP, SOCS2, TRIM13, TSC22D3, TSPAN9, IGFBP7, ADRA2B, KHNYN
